Paper: PMC5955427
Gene lists read by software from the paper's tables and supplementary files (Rummagene). Names were converted to human gene symbols, whatever the organism studied; row order is not kept.

Column: oncotarget-09-23173.nxml--Gene_symbol
Caption: the breakpoint determination in the original panel of the 18 genes selected previously (Table **2**)  Genes selected for gene-expression profiling analysisTRPV6DDX39BUB1BCCR1STILBLMC16ORF7PIM1TPX2PTI1TCF3CCNB1DTX2ENSARCHY1NFATC2IPOBSL1MMP15
Genes (17): BLM, ENSA, STIL, CCR1, CCNB1, TPX2, TRPV6, NFATC2IP, RCHY1, MMP15, PIM1, EEF1A1, DDX39A, BUB1B, TCF3, DTX2, OBSL1
